Paper: PMC5689691
Gene lists read by software from the paper's tables and supplementary files (Rummagene). Names were converted to human gene symbols, whatever the organism studied; row order is not kept.

Column: oncotarget-08-86369.nxml--Gene_name
Caption: in only 1 cell line (Figure 3A). Cell lines established from the same patients (UPCISCC090/UPCISCC15**2**)  Genes in which HPV was integrated in at least 5 TCGA tumors or HPV positive cell linesKLF12PVT1POU5F1BRAD51BMYCTP63ERBB2
Genes (6): ERBB2, KLF12, MYC, POU5F1B, RAD51B, TP63

Column: oncotarget-08-86369-s003.docx-0-Host_Gene
Caption: integration sites in UPCISCC152, UPCISCC154, UMSCC104, UTSCC45, C4-I, C4-II, SW756, and MS751 cell lines (**Supplementary Table 4**)
Genes (15): BIN1, CLIC5, DIAPH2, EYA2, FOXE1, KLF12, POU5F1B, PPFIA1, PSKH2, RAD54L2, RBBP8, SLC47A2, TP63, TRMO, USP25

Column: oncotarget-08-86369-s005.docx-0-Gene_name
Caption: probed with 305 antibodies targeting total and/or phosphorylated proteins found in oncogenic signaling pathways (**Supplementary Table 6**)
Genes (237): ACACA, ACTB, ADAR, AKT1S1, ANXA1, AR, ARAF, ARID1A, ATG3, ATG7, ATM, ATR, ATRX, AXL, BABAM1, BAD, BAK1, BAP1, BAX, BCL2, BCL2A1, BCL2L1, BCL2L11, BECN1, BID, BIRC3, BRAF, BRD4, CASP3, CASP7, CASP8, CAV1, CCNB1, CCND1, CCND3, CCNE1, CD274, CD44, CDC25C, CDH1, CDH2, CDH3, CDK1, CDKN1A, CDKN1B, CDKN2A, CHEK1, CHEK2, CLDN7, COG3, COL6A1, CREB1, CTNNB1, DIABLO, DPP4, DUSP4, E2F1, EEF2, EEF2K, EGFR, EIF4E, EIF4EBP1, EIF4G1, ELK1, ENY2, EPPK1, ERBB2, ERBB3, ERCC1, ERCC4, ERCC5, ERRFI1, ESR1, ETS1, FASN, FN1, FOSL1, FOXM1, FOXO3, G6PD, GAB2, GAPDH, GATA3, GCLM, GLS, GLUD1, GYS1, GZMB, H2AX, H2BW2, HES1, HIF1A, HK2, HSBP1, HSPA1A, HSPA5, IGF1R, IGFBP2, INPP4B, INSR, IRF1, IRS1, ITGA2, ITGB1, JAG1, JAK2, JUN, KAT2A, KDR, KIT, L1CAM, LCK, LDHA, LRP6, MAP2K1, MAPK14, MAPK3, MAPK8, MAPK9, MAPT, MCL1, MDM2, MET, MIF, MKNK1, MMP2, MSH6, MSI2, MTOR, MYC, MYH11, MYH9, MYT1, NAPSA, NDRG1, NDUFB4, NF2, NKX2-1, NOTCH1, NOTCH3, NRAS, NRG1, PAICS, PAK1, PAK4, PARK7, PARP1, PAX8, PCNA, PDCD4, PDGFRB, PDPK1, PEA15, PECAM1, PGR, PIK3CB, PIK3R1, PKM, PLCG2, PLK1, PMS2, POU5F1, PPIF, PREX1, PRKAA1, PRKAA2, PRKAR1A, PRKCD, PTEN, PTGS2, PTK2, PTPN11, PXN, RAB25, RAD50, RAD51, RAF1, RB1, RBM15, RELA, RHEB, RICTOR, ROCK1, RPA2, RPS6, RPS6KB1, RPTOR, SCD, SDHA, SERPINE1, SHC1, SLC16A4, SLC1A5, SMAD1, SMAD3, SMAD4, SNAI1, SOD1, SOD2, SOX2, SRC, SRSF1, STAT3, STAT5A, STMN1, SYK, TFAM, TFRC, TGM2, TP53BP1, TRIM25, TSC1, TSC2, TUBA1A, TUFM, TWIST2, TYRO3, UBAC1, UGT1A1, ULK1, VASP, VDAC1, VIM, VTCN1, WEE1, WIPI1, WIPI2, WWTR1, XBP1, XPA, XRCC1, YAP1, YBX1, YWHAB, YWHAE, YWHAZ, ZAP70

Column: oncotarget-08-86369-s004.docx-0-Gene_name
Caption: more samples, including programmed cell death-ligand 1 (PD-L1) (n = 3) (Figure 3B and **Supplementary Table 5**)
Genes (25): ACTL7B, CD274, CLDN1, COL4A6, CTSE, CUL2, CXCL6, ERBB2, FHAD1, GRB7, KLF12, KRT5, MACROD2, MIEN1, MIPOL1, MYC, P3H2, POU5F1B, PSKH2, PTPN13, RAD51B, RIC1, SSTR1, TEAD1, TP63
